Paper: PMC6761596
Gene lists read by software from the paper's tables and supplementary files (Rummagene). Names were converted to human gene symbols, whatever the organism studied; row order is not kept.

Column: neu.2018.6320.nxml--Short_name
Caption: over time, while LIF peaked very early around one day after trauma (Fig. 5). **Table 6**  Summary of Graphical Trends for Individual Proteinsb-NGFCCL4CD5CSF1CX3CL1DNERFGF19FGF5HGFIL1aIL10RBIL18R1LAPTGFbMCP1SCFST1A1VEGFa
Genes (70): ADA, ARTN, AXIN1, BDNF, CASP8, CCL11, CCL19, CCL20, CCL23, CCL25, CCL28, CCL4, CD244, CD274, CD40, CD5, CD6, CDCP1, CSF1, CST5, CX3CL1, CXCL1, CXCL10, CXCL11, CXCL5, CXCL6, CXCL9, DNER, FGF19, FGF21, FGF23, FGF5, FLT3LG, GDNF, HGF, IL10, IL10RA, IL10RB, IL12B, IL13, IL15RA, IL17A, IL17C, IL18, IL18R1, IL2, IL20, IL20RA, IL22RA1, IL24, IL2RB, IL33, IL4, IL5, IL6, IL7, LIF, LIFR, MMP1, MMP10, NRTN, OSM, SIRT2, SLAMF1, STAMBP, TNF, TNFRSF9, TNFSF14, TSLP, VEGFA

Column: neu.2018.6320.nxml--Early_peak_48_h
Genes (13): ADA, CDCP1, IL17A, IL33, IL7, LIF, LIFR, MMP10, S100A12, TNFSF10, TNFSF12, TNFSF14, TSLP

Column: neu.2018.6320.nxml--Late_peak_96_150_h
Genes (8): CCL19, CCL28, CD274, CXCL11, CXCL5, CXCL9, MMP1, TNFRSF11B

Column: neu.2018.6320.nxml--Stable
Genes (10): CCL11, CCL23, CCL25, CCL7, CD244, CD40, CD6, CST5, CXCL6, TNFRSF9

Column: neu.2018.6320.nxml--Unnamed_6
Genes (15): AXIN1, CASP8, CCL11, CCL20, CXCL1, CXCL10, CXCL6, CXCL8, FGF21, IL10, IL18, IL6, MMP1, OSM, SIRT2

Column: neu.2018.6320.nxml--Unnamed_8
Genes (13): CCL2, CCL4, CD5, CSF1, CX3CL1, DNER, FGF19, FGF5, HGF, IL10RB, IL18R1, KITLG, SULT1A1
